Gene lists read by software from the paper's tables and supplementary files (Rummagene). Names were converted to human gene symbols, whatever the organism studied; row order is not kept.

Genes (5): GBA1, LAMP1, CTSB, GNS, GAPDH
Column: 12033_2023_Article_1042.nxml-Table_1-Target

Paper: PMC11424708
